Gene lists read by software from the paper's tables and supplementary files (Rummagene). Names were converted to human gene symbols, whatever the organism studied; row order is not kept.

Genes (142): KDELR1, ELMOD2, RCN1, FUNDC2, TMED1, SLC39A14, TMEM192, TOR1AIP2, GBA1, TOMM5, MFN2, SGPL1, SLC6A11, TOMM70, SLC35F6, SLC12A2, SLC38A10, CLN3, AK3, TVP23B, STX4, TMEM179B, LMBRD1, ZFPL1, SAMM50, DR1, SNAP23, WDFY1, RAB34, TOMM20, SLC25A20, COPB2, SLCO4C1, RTN3, PCMT1, B4GALT5, PCK2, SLC16A7, PROM1, CERS4, TPD52, SLC35A5, AGPAT1, SLC25A10, GLB1, RTN1, CORO7, SLC25A18, GPAT4, RAB11B, TOR1AIP1, TOMM22, HEXB, RDX, GART, PARK7, ARL1, SLC35A3, EMC8, YIPF3, TOMM7, EZR, SLC2A1, TIMM23, RCN2, SLC4A7, NAPG, SLC27A4, LNPK, RAP2C, RAB35, TIMM8B, SEL1L, ERGIC3, PLS3, SLC16A1, ATP6V0C, PDLIM7, NCSTN, ATP2A1, SLC31A1, LAPTM4B, TIMM13, STXBP3, LPGAT1, VIL1, FKBP11, ALDH5A1, HSD17B2, UFD1, SLC25A11, SLC12A7, MARCHF5, MTMR1, AHCY, ATP6V1E1, SNAP29, ALDH4A1, GOSR1, SEC23A, TIMM8A, ERGIC1, TIMM9, RAB3D, RAB12, UCHL1, SLC22A9, SLC43A3, ASAH1, PPIG, GOLGA7, YIF1B, CERS6, ATP2B2, CHERP, SLC25A6, RAB9A, TOMM40, SLC12A4, SOAT1, UFL1, FADS1, AGPAT2, TMEM63B, RAP1A, YIF1A, PGD, RXYLT1, CLCC1, CD81, STX18, SLC5A6, SLC67A1, LEMD2, SLC33A1, SLC38A3, CERS2, UGGT1, RAB3B, LSR, MIA2, TTN
Column: 41467_2021_27511_MOESM8_ESM.xlsx-Figure_1c_Result_gene_z-score-gene; 41467_2021_27511_MOESM5_ESM.xlsx-B_Result_sorted_by_z-score-GeneName; 41467_2021_27511_MOESM5_ESM.xlsx-C_Result_gene_z-score-gene
Caption: per gene. CD81, PI4KA and Rluc were used as positive controls; NC (negative control)1, NC**2**  Supplementary Dataset 2

Genes (138): RAB35, TMED1, NCSTN, TMEM192, STX18, SLC25A18, SLC33A1, TMEM179B, RTN1, CORO7, TIMM9, RAB11B, GBA1, PI4KA, SLC25A20, TOR1AIP2, SLC25A10, AGPAT1, UFL1, RCN1, ERGIC1, SLC16A7, PROM1, SLC67A1, MTMR1, PDLIM7, CD81, YIF1A, ZFPL1, SLCO4C1, YIF1B, SEC23A, RAB3D, SLC16A1, RAB34, TTN, SLC27A4, NAPG, ASAH1, ARL1, HEXB, SLC6A11, GOSR1, ALDH4A1, WDFY1, SLC35A3, PARK7, SLC38A3, RAP1A, SGPL1, ATP2B2, AHCY, GPAT4, GLB1, FKBP11, GOLGA7, SLC12A2, SNAP29, CERS6, ALDH5A1, HSD17B2, SLC39A14, RDX, LEMD2, LSR, TOMM7, FUNDC2, AK3, STXBP3, CLCC1, SLC4A7, SLC43A3, SLC35F6, RTN3, AGPAT2, MIA2, ERGIC3, CERS4, RCN2, TIMM13, SLC31A1, MFN2, LPGAT1, SLC2A1, ATP6V1E1, PCMT1, SLC25A11, SLC35A5, FADS1, TOMM20, SLC12A4, RAB3B, CERS2, RAB12, TIMM8A, TOR1AIP1, PPIG, LAPTM4B, YIPF3, TIMM8B, ELMOD2, TOMM5, CHERP, SLC12A7, SAMM50, UCHL1, SLC25A6, PLS3, CLN3, TOMM70, SLC22A9, SEL1L, KDELR1, TMEM63B, LMBRD1, RAP2C, MARCHF5, ATP2A1, SOAT1, TOMM22, UFD1, RAB9A, SLC5A6, EZR, SNAP23, UGGT1, SLC38A10, TPD52, B4GALT5, GART, ATP6V0C, TOMM40, COPB2, PCK2, VIL1, PGD, STX4, EMC8
Column: 41467_2021_27511_MOESM5_ESM.xlsx-siRNA_list_Silencer_select-Gene_symbol
Caption: per gene. CD81, PI4KA and Rluc were used as positive controls; NC (negative control)1, NC**2**  Supplementary Dataset 2

Genes (140): FUNDC2, TIMM13, TVP23B, FKBP11, GOLGA7, TOMM7, HEXB, AGPAT2, SEL1L, WDFY1, SNAP23, UGGT1, SLC12A7, TOMM70, GLB1, AK3, SLC38A3, SLC5A6, MIA2, TOMM5, GART, SEC23A, STX4, SLC12A4, ASAH1, SGPL1, RAP2C, SAMM50, SLC35A5, SLC33A1, RCN1, NAPG, TTN, TOMM40, TIMM9, SLC6A11, STX18, TMEM63B, ATP2A1, ARL1, PARK7, SLC39A14, COPB2, SLC25A10, TIMM8A, RAP1A, ERGIC1, RCN2, CERS4, TOMM22, CHERP, SLC16A7, SLC43A3, TIMM8B, SLC16A1, SLC25A20, SLC4A7, CORO7, PCK2, SLC31A1, SLC35A3, NCSTN, SLC67A1, ATP6V1E1, VIL1, PPIG, LNPK, LPGAT1, RAB3B, RAB9A, MARCHF5, RAB34, RAB35, ATP2B2, YIF1A, SNAP29, TPD52, SLC25A6, RAB3D, LAPTM4B, LSR, YIPF3, CLCC1, TMEM179B, TOR1AIP2, GBA1, HSD17B2, LEMD2, SLCO4C1, PLS3, SLC22A9, MFN2, TMEM192, RTN1, RDX, SLC2A1, YIF1B, SLC25A18, KDELR1, CERS2, ALDH4A1, FADS1, EZR, UCHL1, GOSR1, SLC25A11, UFD1, ZFPL1, LMBRD1, TOMM20, EMC8, UFL1, ATP6V0C, TMED1, RAB12, SLC12A2, RAB11B, MTMR1, PDLIM7, ELMOD2, STXBP3, SLC35F6, ERGIC3, B4GALT5, SLC27A4, PCMT1, ALDH5A1, TOR1AIP1, SOAT1, AGPAT1, TIMM23, AHCY, RXYLT1, PROM1, PGD, SLC38A10, GPAT4, CLN3, RTN3, CERS6
Column: 41467_2021_27511_MOESM5_ESM.xlsx-Plate_Layout-Gene_Symbol
Caption: per gene. CD81, PI4KA and Rluc were used as positive controls; NC (negative control)1, NC**2**  Supplementary Dataset 2

Genes (38): F9, DIO3, F2, C2, C9, F11, GPANK1, MAB21L3, ACKR2, F12, C6, C7, ARHGEF15, F10, CENPX, PRB3, UBA7, USE1, DIO2, F8, C5, CD80, F5, C6orf47, F3, CLIC1, MSH5, ELSPBP1, F7, C4A, C3, NDUFA2, BAG6, ENPP3, WHR1, C12orf57, PLEKHM1, ATP5PF
Column: 41467_2021_27511_MOESM5_ESM.xlsx-A_Result_raw_counts-Unnamed_1
Caption: per gene. CD81, PI4KA and Rluc were used as positive controls; NC (negative control)1, NC**2**  Supplementary Dataset 2

Genes (141): SLC25A6, SLC43A3, RAB12, RCN2, TIMM8B, LEMD2, CD81, RAB9A, CLN3, TOMM20, UGGT1, YIF1B, RAB3B, PARK7, GPAT4, TIMM13, CHERP, ARL1, MTMR1, TVP23B, TMEM192, HSD17B2, ERGIC3, MFN2, KDELR1, WDFY1, SLC38A3, UFL1, SLC31A1, GOLGA7, YIPF3, SLC6A11, PROM1, SLC35A5, RAB34, B4GALT5, TMED1, SLC12A7, STX4, ALDH4A1, TMEM63B, ZFPL1, RTN1, UFD1, ERGIC1, FKBP11, SLC33A1, GOSR1, SLC22A9, NCSTN, ATP6V1E1, STXBP3, RAB3D, PPIG, EMC8, LNPK, NAPG, ELMOD2, CORO7, ATP2A1, SGPL1, YIF1A, SLC25A10, TMEM179B, RCN1, SAMM50, SLC67A1, LAPTM4B, SLCO4C1, TTN, AGPAT2, SNAP29, SLC25A18, FADS1, TOMM7, AHCY, TOMM22, SLC12A2, SLC12A4, GBA1, AK3, SNAP23, ATP2B2, PDLIM7, SLC25A11, SLC4A7, SLC38A10, MARCHF5, RAP1A, CLCC1, TOMM5, ALDH5A1, LMBRD1, SLC27A4, HEXB, SLC2A1, SLC35A3, LSR, TOR1AIP2, PLS3, VIL1, PCMT1, CERS4, STX18, RAB11B, AGPAT1, PGD, SEL1L, SLC35F6, EZR, PCK2, GART, DR1, SLC39A14, SLC16A7, ATP6V0C, RDX, RTN3, SOAT1, TOMM40, SEC23A, GLB1, UCHL1, SLC5A6, TIMM23, TPD52, LPGAT1, RAP2C, COPB2, TIMM8A, MIA2, CERS6, RAB35, ASAH1, CERS2, TOMM70, TIMM9, TOR1AIP1, SLC25A20, FUNDC2, SLC16A1
Column: 41467_2021_27511_MOESM5_ESM.xlsx-A_Result_raw_counts-Unnamed_2
Caption: per gene. CD81, PI4KA and Rluc were used as positive controls; NC (negative control)1, NC**2**  Supplementary Dataset 2

Genes (1995): NUP155, MYO1B, C6orf120, CNP, RAB8A, HARS2, ATP6V0D1, SLC38A3, ETFB, HNRNPUL1, CYBC1, S100A10, AIFM2, TMEM86B, LTBR, AGMO, PLBD1, FIP1L1, SLCO4C1, RPL28, FKBP2, FUBP3, SLC29A2, PNPLA6, VTI1A, CRTAP, MTHFD2, PDCD6IP, SACM1L, RAB2B, GHITM, CPSF1, PRXL2A, EPHX1, ATP6V0A2, TMEM41B, IL1RAP, TSPAN31, AGFG1, NUP210, MPST, SSR4, SPTLC1, BCAP31, SAP18, PLIN2, RAB3B, DTNA, ATP6V1H, PTDSS2, ERMP1, MTHFD1L, DERL1, DPM1, RHOG, CEMIP2, TAF9, BNIP1, SDHA, BAZ1B, KRTCAP2, KRT222, CCDC12, CPT2, ARF4, COX7C, ACO2, STX7, HTATSF1, AGPAT1, CAPNS1, SAFB2, CLPX, PTGES2, AP1M1, SF1, SYNGR2, ICAM1, RPLP1, AGRN, DCXR, ATP6AP1, PEX13, ATP5F1A, EIF4B, ATPAF2, NDUFA2, THOC1, TMEM245, ATP2B2, MRPS31, MINPP1, ERGIC3, CLPTM1L, AGT, H1-5, SLC39A1, TAF6, HNRNPA3, AADAC, DDX5, IK, GOLGA5, PPIA, SYVN1, ALDH18A1, CAT, GBF1, GGH, TDRKH, SLC6A6, VCP, ATP6V1G1, MRPL16, ATP6V1C1, PRKAR2A, PGAM5, PMPCB, RPL32, PARK7, TMEM165, ELOVL1, CDK1, SERPINH1, PSAP, MIA3, SCAMP4, STRN3, LMNA, ECI2, HCCS, TMEM128, ACAA2, ALDOC, YIF1B, C18orf32, OGDH, LIN28B, HSD17B2, ALYREF, GOLM2, LACTB, COPZ1, CTSB, KRT6A, MRPL50, CLDN9, B4GALT1, RPL10, LSM14A, PLIN3, MT-ATP6, VKORC1L1, TIMM13, MTMR1, SNRPA, TPM4, HSP90AB1, CD46, SUPV3L1, SPTLC3, STX5, ECE1, PA2G4, KRT6B, SRC, RRM2, YWHAH, HYOU1, JAK1, LMO7, NINJ1, TSPAN9, COPG1, FGFR1, ORMDL3, SF3B1, RAB11B, VKORC1, GEMIN5, DNAJC5, SUCLG1, EEA1, SLC6A11, NCLN, UQCRB, PKP2, AP1G1, TRA2A, CHDH, GGCX, GATM, ATP5MF, SRP68, RAB27A, STX6, AP1S1, ATG9A, RPL24, SRSF9, UGT2B4, TJP2, DDX6, TIMM17B, UPF1, MTREX, SRSF4, HMOX2, HNRNPA1, TMPPE, MTCH2, TMEM41A, MRPL28, SPATS2L, ATP13A1, APOO, NOP10, NDUFB5, MRPL51, HACL1, TMPO, STOM, SAR1A, H1-2, TXN, BAG2, RAC1, TFB2M, SPCS1, YTHDF3, ATP5IF1, ITIH2, SFT2D2, RPS2, ALG5, RPL26, MRPS11, BRI3BP, DLD, PTRH2, KRAS, DGAT1, NDUFS1, SCAMP3, FAU, RPL23, MALSU1, TOR1A, DNAJC10, PROM1, MDK, WBP11, TMEM106B, SEC61A1, YWHAG, RPL21, LMAN1, TOMM7, NUCB1, STOML2, AK3, TMEM192, TMEM230, ERAP1, GFM1, TOM1, MOV10, ATP1A3, PSMD3, GALNT7, STBD1, AGK, ARMC10, ACOX3, SIGMAR1, SRP72, CHTOP, JUP, RALA, CWC27, EMC3, ACTR3, NDUFB8, TFIP11, XRCC6, A2M, ACSL1, SDHB, ARSD, MRPS2, DLST, NBAS, MRPS28, PI4K2B, TMED2, ARHGEF2, GNG12, TMEM9, CLINT1, NAGPA, FAM174B, SRRM1, MGAT4B, NME1, MFF, CHCHD4, TXN2, CYB5A, LMF2, AIMP1, GCSH, CYB5R1, BSG, COX5A, MIX23, IPO5, PREB, SF3A3, TRIM71, RAP2C, RPL36, AKR1C2, RAB5C, MRPS18B, SPTAN1, RPS27, RPL19, ADAM10, QPCTL, SDHC, H1-10, PDE3B, SRRT, VEZT, SEL1L, IGF2, ZRANB2, MRPL24, NOA1, CCT4, TIMM44, RRBP1, PIGS, VASN, ARGLU1, PNN, ABCB1, ACOT2, ENY2, ALG6, PPIB, B4GALT4, ATP5F1E, RPL11, MARCKSL1, MMP15, RPL27A, GNAI1, EPRS1, ZNF326, VIM, DHX15, MMGT1, TRA2B, ACSL3, PRPF38A, IGF2R, NDUFV2, THOC5, YME1L1, ORMDL2, VAT1, AP2A2, CYP20A1, GLRX5, CLTCL1, PBXIP1, RAB1B, PCSK9, SCD, COX5B, ITFG1, PQBP1, SERPINA1, RPS16, PON2, ATP5F1B, TPCN1, FCGRT, FADS1, VIL1, NDUFS6, ACSL4, SERBP1, RAB13, VPS35, ATP6V1A, CNPY4, ELOVL5, ERAL1, PTPRF, PNPLA2, ATP6V1B2, TMEM87A, RPS14, FYTTD1, PGD, CDC42SE2, SUGP2, FECH, PCCB, RAP1A, H2BC18, ASGR1, DHX30, ADPGK, EEF2, TXNDC5, TMED9, YTHDF1, MAVS, IGF2BP1, RPL29, EFTUD2, NIPBL, PFN1, POLDIP2, RPS27L, AGMAT, HSPB1, HEXA, BCAM, DDX23, MPV17, SOAT1, RAB14, UQCRC2, BANF1, POFUT2, AP3M1, RPSA, ALDH4A1, POGLUT2, TACC1, KRT84, ATP5MJ, SREK1, ELAC2, SCAP, PPIE, POR, NCSTN, GAA, NDUFA5, HS2ST1, GSTP1, FKBP9, H2AC21, GPAA1, MDH2, B3GAT3, TUFM, ARCN1, MRPL45, SLC31A1, DNAJC13, MAGOH, FKBP11, RPS15, HDLBP, RBM42, IER3IP1, YBX1, FAM133A, MBOAT7, SLC12A4, STIM1, RAB2A, ALG2, VAMP8, A1CF, SUB1, NDUFAF4, KRT18, ACTB, PARP1, BCAT2, PDHB, IQGAP1, MRPS35, HADHA, UQCRH, CRYZ, ETHE1, MRPL4, EIF3A, PRORP, BET1L, RPS4X, DDX39B, VAPB, SLC43A1, EPHB4, OXA1L, YIPF3, TGFBR2, TMEM179B, CYCS, P4HB, PRDX1, EEF1A1, MRPS30, SEL1L3, CMC2, UBAP2L, TSPAN13, HNRNPUL2, NDUFAF1, SMARCA1, HNRNPAB, ETFDH, STX12, DKC1, LAMC1, TMX3, MRPL40, ABCC2, TMEM87B, ACSF2, KIAA0319L, ITGA1, TRMT10C, TOMM5, RPL27, GLUD2, RPL6, TMF1, IGF2BP3, PPP2R1A, IMMT, SLC35A3, PLA2G12B, LONP1, SF3B2, THOC6, CENPV, KARS1, SRSF7, TMED10, NNT, TIMM9, TOR1B, APOH, COX15, APOB, PTTG1IP, HNRNPU, P4HA2, PRMT1, VDAC1, RPL36AL, ORM1, MRPL22, RPS7, ACTN1, EMC7, TM4SF5, MICU1, SURF4, SOD1, CRAT, SLC44A1, PPP1CA, YWHAB, ZW10, MRPL19, CWC15, GORAB, SNAP29, DPY19L3, CYB5R3, H1-1, FGL1, UBQLN2, HLA-A, GPR107, EPB41L2, ATRN, SNRPA1, NDUFB9, SLC22A9, BTD, CSNK2B, CALR, RALY, RPS13, PRKCSH, MTCH1, HERPUD1, DNAJC3, SORT1, NDUFA6, GPC6, FN1, SYNCRIP, STX4, SCO2, MANBAL, EMC8, PTBP1, RAB43, GALNT1, STT3A, IMPDH2, IARS1, LMTK2, AP3D1, RPS12, MRPS22, ZC3HAV1, SAR1B, ATXN2L, PRPF40A, MT-CO2, EIF4A1, CHLSN, CWF19L2, RPL7A, EDC4, ECH1, SCFD1, RPS10, LSS, TPD52, MAN1B1, EIF2S1, KTN1, ATP6V1E1, TOR1AIP1, RUSF1, CLTB, SLC19A3, RTN4, CYP51A1, VSNL1, TMOD3, NDUFA8, COX6B1, MT-CO1, APLP2, PDLIM1, NUCB2, DDX46, CNTNAP1, TACC2, SCAMP2, LMBRD1, APMAP, KPNA2, MFAP1, MAN1A1, SRPK1, MT-ND3, DNAJA3, PIGU, TMEM109, RAB11A, RPL8, C3, PIGK, BCS1L, CLTA, SCP2, H1-4, KRT2, SLC5A6, GRSF1, PCMT1, CAPRIN1, TTC17, SLC67A1, GRHPR, UCHL1, EIF4G1, AGPS, NDUFAB1, AGR2, SRP14, EHHADH, CLPTM1, TOMM22, ERP29, CLCN3, TCP1, CPSF4, ELMOD2, RDH13, SNRPC, NLN, VAMP3, SVIP, GXYLT1, MOSPD2, CTNNBL1, RPL18, LAPTM4A, SLC39A9, ERP44, NT5DC2, HMGN2, RPL38, TMEM214, FLOT2, TMX2, ACAD11, DYNLL1, ATP2A2, CD7, TFRC, ST6GAL1, NSDHL, MRPL11, NOMO1, SRRM2, MRPL30, DNAJA1, ENPP1, NARS2, GULP1, CCDC47, ABCD1, MXRA7, COCH, HSPD1, LYSMD4, DNAJB14, CLGN, YWHAZ, LRP6, UGGT1, SRSF5, ALDH1A1, ERLIN1, RANBP1, TIMCC, HMGA2, SEC61B, CTNNA1, ATP5PD, DAG1, FUS, RPN1, MTDH, DDOST, HIBCH, MRPS18A, JAG1, LAMB1, MTTP, TM9SF3, TMEM131, CALU, UQCR10, SORCS2, FLOT1, KIAA2013, SRSF1, RPS5, AKAP1, METTL15, ATP5MK, HNRNPH1, ENTPD5, SSBP1, TRABD, PTPN2, PLOD1, RPL34, CCT8, RAP1B, CTNNB1, APOA2, MRPL21, ATP1A1, FTH1, TMEM161A, SLC25A20, MRPL37, RPS3, RPL12, DARS2, SLC12A9, NRP1, PPT1, SLC4A7, C1GALT1, EGFR, ANXA5, SYPL1, FKBP4, MFSD8, GPX7, TMEM43, AAAS, ARFRP1, QDPR, RABL3, DNAJC11, GLIPR2, WTAP, GEMIN2, LARS1, SNRPF, RPL15, GEMIN7, RAB35, IDH3A, PPIG, SLC19A2, ILF2, GLUD1, ISCU, GPR108, TOR1AIP2, CLIC1, APOC2, TACO1, MRPS27, RAB21, CLU, CHERP, NPM1, SEC22B, ATP6V1F, SLC46A1, ATP7B, SEC61G, COX7B, PGRMC1, TM4SF1, GCDH, TBL2, VASP, SF3A2, AMBP, LOXL4, CISD2, EARS2, RAB3D, GBA1, ACOT8, CAP1, ATAD1, MGLL, GNG5, ACAD9, SRPRB, DHX8, STT3B, EEF1B2, SLC39A7, AP2B1, SLC12A2, SCAMP1, FNDC3B, CLTC, RPLP2, NSF, SLC2A1, DHCR24, ARSL, SART1, ALG1, GANAB, NDUFA9, CNN3, SLC25A3, APP, CHCHD6, XTBD1, RAB1A, PTCD3, TFAM, IDH2, THOC7, U2SURP, KRT10, GALNT2, IFITM3, YTHDC1, PRPF8, SERPINE1, CPS1, TMEM135, CRNKL1, LIPC, CHP1, CNN2, PPA2, ARL8B, MRPS7, CTTN, SLC33A1, SEC23A, MCCC1, LSM4, RPN2, EEF1D, ARFGAP1, MRPS34, CDH1, CDC50A, DHCR7, UBXN4, EPB41L5, DDX41, COXFA4, DBN1, MFN2, CDK5RAP3, SLC35A5, TMEM168, COL14A1, PDLIM5, GNPAT, RPL22, DARS1, TMT1B, TMT1A, RAB5IF, PDHX, FAM151A, MRPL13, ATL3, PPIL1, EIF3M, ALDH7A1, CNPY3, LRP5, UNC93B1, SLC1A4, EIF4A3, CLASP2, EIF3D, CHID1, TPD52L2, C9orf78, UBE4A, SLC16A7, DAP3, NDUFS5, PPIF, COL18A1, SFT2D3, GGT1, GRPEL1, FZD5, ITGA2, EPHX2, SURF1, VDAC2, MRPL47, TPM3, CEP290, CMC1, GK, ERGIC1, RCN1, MRPL20, MPC1, SLC38A2, PMPCA, NDUFA7, FLNA, RAB18, ARL6IP4, RAB4A, MRPS26, ZDHHC5, FAF2, THBS1, YTHDF2, EEF1G, ALDH6A1, GLG1, PZP, AMT, EMC4, UGCG, PEG10, NDUFB4, PCYOX1, NDUFS4, EPCAM, HNRNPR, PSMB1, GOSR1, HSD17B10, EWSR1, BCL2L13, GNS, ANPEP, DDX17, SUMF2, MTPAP, SMNDC1, PSIP1, SSB, MSMO1, NME6, ARL6IP5, HNRNPF, MRPL38, GC, EMC2, MYADM, SFXN2, FLNB, TRAM1, SEC63, BCLAF1, CPSF6, FUBP1, PTMS, EIF4G2, SLIRP, RPL5, SNW1, MAN1A2, FASTKD5, HNRNPK, DLGAP4, KRT5, CFI, RHOA, RPL23A, MRPS14, PRPF3, GSTK1, SERPING1, VTI1B, GPATCH1, PITRM1, LAMP2, HSD17B11, MYO1C, AIG1, CERS2, MRPS15, SLC37A4, RDH10, PRCP, KPNB1, RTN3, OTUB2, PROS1, FXN, ATP5ME, ZFPL1, TMEM11, NUDT21, ARMCX3, RPS15A, ARF3, ABHD10, PSMA4, PEMT, MRPL46, ITM2C, SLC1A5, LRP1, ANXA4, ATP5PB, ALG3, LAPTM4B, ATP5F1C, PECR, CFL1, ACOT13, AGTRAP, LRRC59, TAF4, EMD, MRPL39, MCFD2, TPP1, VTN, CTNND1, ACADSB, ARL6IP1, ECI1, AGPAT2, IDH1, PABPC1, FASTKD4, WFS1, HTATIP2, TMED5, ZMPSTE24, SLC25A1, ICMT, UBE2J1, THBS4, LPCAT3, OCIAD1, SCCPDH, PLXNB2, GPC3, MGST1, NFXL1, GNAS, HSP90AA1, EEF1E1, ALDOA, NFU1, FIS1, STAM, PALS1, MRPS6, KDELR1, SNRPB, RAB5B, GID8, LMBRD2, TIMM10, OAT, GOLGA7, GORASP2, RAB5A, HSPA9, TBC1D20, NAPA, ATP9B, MAN2A1, ITGAV, TUBA1B, PRDX4, P4HA1, HMGCS1, S100A9, HIBADH, LMAN2, RAB32, TMED3, TUBB6, ATAD3A, SLC25A18, RBM27, RAN, ARL1, SPPL2A, ST7, CD276, HSPA6, SRP19, TIPE1, RRAS2, LAMA5, STAU1, RPS25, XRCC5, LSR, IGF2BP2, SNTB1, FASN, SRSF3, STX8, MANF, COMT, ARMC8, FGA, MRPL1, SNRPD2, CCT2, ANGPTL3, AP1AR, CRELD2, CAPZB, SLC29A1, DPM3, HINT2, MGRN1, YIF1A, AFG3L2, SNAP23, LUC7L3, COL5A2, FBLN1, AHSG, ALG9, GNA11, TMEM33, MYH10, ATP2B4, ABCD3, MRPS21, CTSD, SF3B3, CDC5L, COPB2, ACAD8, TST, RAVER1, CDS2, ETFA, RP2, USE1, CEACAM1, RPS24, STX3, SERINC1, ATP1A4, MMAB, DNAJC1, MARCKS, FOXRED1, SQLE, ECHS1, RPL18A, NUFIP2, TMTC3, SLC38A1, TM4SF4, UQCRC1, ACBD5, BCKDHA, NDUFB10, PLOD3, TMCO1, DLAT, RPS9, SCARB1, TXNRD2, ZC3H11A, NT5E, HACL2, FXR2, SLC39A6, LPGAT1, ACAA1, ITGB5, SLC25A6, TMEM50A, SLC35A2, AP2A1, PRKDC, ACBD3, B4GALT5, RPS23, CERS5, CD151, GPD2, LYZ, WDFY1, ALDH1B1, RPL3, YES1, KHDRBS1, ATP6V0C, TMX1, SLC16A1, MRPS17, MRPS33, CHMP4B, CCT7, LMNB1, CD63, GNAI2, TF, SNRPE, SSR3, HNRNPH2, PDCD5, COL2A1, MICOS10, HNRNPL, SARS2, CNPY2, ALB, FKBP8, INSR, ENAH, AP1B1, SLC4A2, TARDBP, APOC3, MYH9, ITGA6, UFL1, NDUFA12, CHMP4A, ACOX1, NCEH1, PRCC, ATP5PO, RTN1, MT-ND1, LARP4, AIFM1, CHCHD3, AARS2, GLS, QSOX2, TOP2B, SEC16A, TM9SF1, GLB1, HSDL2, PRKD3, ARPC2, SUOX, SNRPD3, HAX1, AQR, PTPN1, ARL5B, NAPG, MPZL1, MRPL55, MRPS23, SPTBN1, GIGYF2, PNPT1, EMC1, RTN4IP1, NDUFA13, ACAT1, NDUFS3, VPS45, MPV17L2, KRT73, NDUFAF2, MTX1, FGG, ABCB6, DNAJB11, SLC9A6, COX4I1, UGT2B7, PLOD2, MAOA, GOLGB1, LCLAT1, TMEM14C, RHOB, WDR33, RAB34, BSDC1, CMTM6, FSCN1, DPP4, HRNR, REEP6, DDRGK1, AHCY, LAMTOR1, USP39, CDC42, SLC7A1, XAB2, YWHAE, SLC25A5, SLC7A2, TMEM97, RPS18, MRPL43, RBM25, ELAVL1, PCK2, STRAP, SF3B5, SLC17A5, TIMM8A, COX6C, RAB9A, CUX1, SARDH, SEC62, RUVBL2, LAP3, ACADM, CSNK2A1, L2HGDH, TIMM50, PHYH, RBMX, FDFT1, CS, LPCAT1, EIF3B, RUVBL1, ABCB7, STX18, RPS8, RER1, GRN, CLPP, CYB5B, NAP1L1, CLN3, GEMIN6, RARS1, PRPF19, GEMIN8, MRPL3, C5, KRT1, FGB, GNAQ, SRSF2, EIF2S3, LEMD2, MAGT1, DIABLO, FKBP7, IQGAP2, TUBB, ALDH2, ATP2B1, MRPS9, EIF3I, F2, SQSTM1, FURIN, TCOF1, LYRM4, NPR2, DHRS7, SLC35B2, TUBA1C, TXNDC12, PHB1, RBM22, CDH17, U2AF2, RAB7A, ALDH3A2, PEX3, KRT8, THOC2, SPRYD7, ACTC1, GOLIM4, KHSRP, CNNM3, HSD17B12, PKM, TXNDC11, RPL7, RPL37A, FAM162A, RAD23B, GSR, SNTB2, LARP1, ACTN4, HNRNPH3, ABHD16A, ASAH1, PABPN1, SEC13, ADRM1, LMAN2L, RPL36A, CDC42EP1, ACSS3, TGFBI, AP3S1, MRPL54, C1QBP, POLDIP3, PDHA1, CD99, SEC11A, MDC1, CYC1, ATP1B1, IARS2, S100A8, TSFM, CNIH4, DNAJC19, GOLT1B, MAP4, GJA1, NOMO2, VAPA, OFD1, RDX, FXR1, PDIA6, DDX3X, PCBP2, SLC61A1, MRPS16, ACIN1, ASGR2, PRRC2C, CD59, SND1, KRT16, TMUB1, ITGB1, DAGLB, YIPF2, SLC38A10, AIMP2, LRPPRC, PDIA3, NRAS, ARID3A, NDUFAF3, PCBP1, HNRNPM, RBM39, BRD3, RBM17, POFUT1, VAMP5, CD320, CANT1, MYL6, DSG2, SNRPD1, RNF170, MRPS25, SERINC3, HM13, GAPDH, STUB1, GOSR2, SMPD4, RAB6A, COA3, ZC3H13, ANO6, MASP1, TMEM160, ASPH, ITGA5, TNFRSF10D, SPCS3, PEX14, TTR, ATP5PF, TMEM63B, B2M, NDUFB11, NDUFV1, RBP4, TMED4, TAF10, TAF5, GNB4, ATP2C1, ATP5F1D, LAMP1, RPL31, FMR1, RCN2, GNA13, CHST3, MRPL41, CPVL, CERS6, TOP1, TPI1, GUSB, MAPRE2, CLCC1, LYRM7, NFS1, PTMA, CKAP4, DHX16, SYAP1, NDUFV3, CPD, TM9SF4, KRT14, CACFD1, SDF2, VMP1, CCDC9, DNAJB12, PHF5A, EIF3H, LGR4, OSTC, PLGRKT, MCCC2, COA6, LUC7L2, GNB1, TMEM115, NQO1, MRPL12, YWHAQ, MRPL53, GCAT, KGD4, PLXNB1, TOP2A, CTSA, RALB, TMUB2, SDF2L1, CCDC134, KRT77, AK2, TMED1, RPL30, SEMG1, YPEL5, RPL10A, HNRNPA0, ISOC2, RPL35, GOT2, EBP, NDUFS8, TMEM205, ME2, M6PR, DECR1, HNRNPA2B1, RPL13, PGRMC2, JTB, RPL9, TUBB4B, JAGN1, FKBP15, OCLN, SRSF11, LAD1, HSD17B4, BUD31, FADS2, RNPS1, MRPL15, LDLR, LACTB2, PRPF6, ALCAM, COX20, ERLIN2, RANGAP1, FNDC3A, PVR, RPL4, REEP5, TGOLN2, TMEM70, DHX9, SFPQ, ACADVL, SLC3A2, FASTKD2, SLC30A7, F11R, ALDH5A1, YARS2, COPB1, EZR, TUBB2A, GNB2, THOC3, QKI, RPL35A, THRAP3, STXBP3, ERLEC1, STX10, LMNB2, GLDC, SUCLA2, BCAS2, NPC2, RETSAT, LEPROT, DAD1, C1orf35, ABHD3, PUF60, ST13, RANBP2, TMEM198, CANX, ACOT9, ILF3, NAPB, SLC27A4, CYSTM1, MYH14, HADHB, TXNDC15, OPA1, FH, TSPAN3, TMEM167A, MOGS, H2BC11, PRPF31, SNRNP70, DDX20, SRSF6, PRPF4, TSPAN7, SMU1, BPNT2, CTSC, ESYT2, KPRP, CLDN6, HEBP1, H2AZ1, MRPL49, USO1, NTS, EPHA2, GOLM1, TSPAN6, SLC39A14, ATL2, NIPSNAP1, OBSCN, LASP1, PRDX3, IDH3B, ACP2, APOE, PIGT, B3GALT6, SLC16A3, PALM, PDIA4, SLC25A10, RBM15, TMEM59, SLC12A7, HNRNPD, MPC2, PRKACB, NEU1, CCN2, VMA21, WDR26, GLTPD2, SCARB2, PHGDH, PHB2, RDH11, ATP9A, SLC25A13, NCBP1, LSM2, SNRNP40, CHMP6, CALD1, LARS2, TOMM40, SDHD, CXADR, MRPL9, GLA, FTL, PYCR2, LUC7L, RPL13A, ITM2B, TMBIM1, P2RX4, DCD, TLN1, OS9, EIF5A, MRPL44, TOMM20, ATP6V0A1, CWC22, TUBB8, CCPG1, CLPB, TM7SF2, SDC4, EIF2S2, MFN1, MRPS5, ACADS, RAP2B, CDC42SE1, ATP5MG, IKBIP, PTDSS1, SHMT2, HSP90B1, DMD, SLC25A11, SON, OSBP, CELF1, DHRS4, HMGCL, LAMTOR5, LDHA, RHOT1, RPS19, HIGD1A, NUP214, SAFB, CPOX, RPS3A, SSR1, ARF5, SUCLG2, RPS20, NDUFB6, TM9SF2, RARS2, AFP, NUBPL, ATP6V1D, CAPZA1, CCT6A, DHX35, PLD3, MLEC, RPS28, RPL14, GPRC5C, MRPL14, CLRN3, UQCRFS1, AUP1, ISCA1, ANXA6, ENO1, ADAM9, DDX1, NAT8, WDR83, HEXB, SLC25A24, KRT9, MMUT, SDC2, NACA, ESYT1, PLRG1, NHERF1, SGPL1, PABPC4, ATAD3B, COPA, SDF4, ACTBL2, HMOX1, LIN7C, FKBP10, MATR3, UBA52, SLC20A2, SDC1, SLTM, PLD1, TOMM6, SF3B4, ANXA2, CMTM3, LNPEP, ZC3H14, HSPA5, RPS21, SLC25A15, SF3A1, MRRF, PCYT1B, XRN2, G3BP2, NONO, TAX1BP1, NPTN, TRIM28, GNAI3, PRKRA, SAMM50, PC, PYCR1, RAB8B, VAMP7, COX7A2, PPIC, ZCCHC17, CLDN1, SNRPB2, GEMIN4, AHNAK, RPLP0, SNRNP200, NENF, PRDX5, HSPA8, VDAC3, DECR2, MGAT1, NUCLEOLIN, NDUFA10, OSBPL8, MT-ND5, IGSF1, HGS, TECR, APOA1, PDZK1, BAIAP2L1, NHP2, NME3, MTX2, NCBP2, CEPT1, TMBIM6, STX16, FGFR4, HSPE1, C19orf25, G3BP1, TUBB2B, CDC40, PLS3, PDIA5, TMEM181, B4GALNT1, HMGCR, LRPAP1, COX17, PI4K2A, MDH1, NDUFS2, HADH, TIMM8B, RHOT2, LETM1, TIMMDC1, ERH, EIF3CL, RPS11, ABCE1, MACROH2A1, MRPL48, NDUFB1, PRDX2, LBR, RPS27A, CHST13, RPS6, ADAR, SFXN1, CHMP1A, SRPK2, YIPF6, FUNDC2, FAM120A, MAOB, C5orf15, C11orf24, TIAL1, SPCS2, TRAP1, NDFIP2, CCT3, RAB12, SLC7A5, SEMA4C, IVD, SLC18B1, CLN6, ATP1B3, PTBP3, MRPL27, AP2M1, RAB10, SYF2, XPNPEP3, TSPAN14, BCAP29, GOLGA2, ABHD12, CISD1, TMEM164, YIPF5, OPA3, HNRNPC, LIN7A, NID1
Column: 41467_2021_27511_MOESM4_ESM.xlsx-PD2_2_MS_data_analysis-Gene_Symbol
Caption: purified DMVs under native conditions and determined their molecular composition by proteomic profiling (Fig. **1**)  Supplementary Dataset 1

Paper: PMC8671429 (part 1 of 4)
